Paper: PMC11309398 (part 2 of 5)
Source: Rummagene, which extracts columns of genes from supplementary tables. Genes are given as human symbols even where the study used another organism, and not in the table's order.

Column: pgen.1011359.s027.xlsx-Sheet1-Symbol
Genes (1958): AADAT, AASDHPPT, ABCA2, ABCB6, ABCD2, ABCD4, ABCF1, ABHD17A, ABI1, ABI3BP, ABL1, ABR, ABRACL, ACAA2, ACBD7, ACO1, ACOT13, ACOT9, ACP1, ADAM28, ADAMTS1, ADAMTSL1, ADAMTSL3, ADARB1, ADCK2, ADCY5, ADCY8, ADCYAP1, ADGRB2, ADGRG1, ADGRL1, ADI1, ADORA1, ADORA3, ADRA2C, AEBP1, AEN, AGAP2, AGAP3, AGBL1, AGFG2, AGL, AGPAT4, AHCYL1, AIFM1, AIFM3, AJM1, AK5, AKAP17A, AKAP19, AKIRIN2, AKNA, AKT1S1, ALAD, ALDH1A1, ALDH6A1, ALDH9A1, ALDOC, ALG14, ALKBH3, AMACR, AMFR, AMMECR1L, AMN1, AMOTL2, AMPD2, AMZ2, ANAPC1, ANAPC13, ANGPT1, ANK1, ANKEF1, ANKLE2, ANKMY1, ANKMY2, ANKRD11, ANKRD13B, ANKRD13D, ANKRD18B, ANKRD29, ANKRD40, ANKRD65, ANKRD9, ANKS6, ANLN, ANO6, ANXA11, APC2, APLN, APLNR, APOO, AQP1, AR, ARAP1, ARF4, ARF5, ARHGAP11A, ARHGAP19, ARHGAP30, ARHGAP35, ARHGAP39, ARHGAP42, ARHGAP6, ARHGEF10, ARHGEF10L, ARHGEF17, ARHGEF18, ARHGEF40, ARL1, ARL10, ARL14EP, ARL3, ARL6IP1, ARL8B, ARMC10, ARMH4, ARPP19, ARRDC2, ARRDC3, ARRDC4, ASB4, ASF1A, ASNS, ASPRV1, ATAD1, ATAD2B, ATL2, ATN1, ATOSB, ATP11A, ATP11C, ATP1B1, ATP5F1A, ATP5F1C, ATP5MK, ATP5PB, ATP6V0A1, ATP6V1D, ATP6V1E1, ATP6V1G1, ATP8B2, ATPAF1, ATXN7, ATXN7L3B, AXIN1, AZI2, B2M, B3GAT1, B3GNT9, B4GALNT4, B4GALT3, B4GALT4, BACE1, BAG4, BAHCC1, BBOX1, BBS10, BCAS1, BCAS2, BCL7C, BCL9L, BCOR, BCORL1, BCR, BEND5, BEX4, BEX5, BGN, BHMT2, BIRC3, BLACAT1, BLOC1S2, BLTP2, BLZF1, BNIP1, BNIP3, BOK, BOP1, BORCS6, BORCS7, BPGM, BPNT2, BRAT1, BRCC3, BRD1, BRK1, BROX, BRPF1, BRPF3, BTBD6, BTBD8, BTF3L4, BTN2A2, BTN3A1, BTN3A3, C10orf90, C11orf87, C1QA, C1QBP, C1QC, C1QL1, C2orf76, C2orf80, C3orf80, C4A, C4B, C4orf33, C4orf36, C8orf34, C9orf72, CACNA1G, CACNA1I, CALB1, CALM2, CAMK2D, CAMK2N2, CAMLG, CAMTA1, CAP2, CAPN15, CAPRIN2, CAPS, CARD6, CARD8, CARNS1, CARTPT, CASC3, CASD1, CASKIN1, CASR, CAVIN1, CBFA2T3, CBLB, CBR3, CBX3, CC2D1B, CC2D2A, CC2D2B, CCBE1, CCDC120, CCDC124, CCDC142, CCDC169, CCDC68, CCDC69, CCDC85C, CCDC88C, CCDC9, CCDC92, CCDC97, CCDC9B, CCL2, CCNB1IP1, CCND1, CCND2, CCNL2, CCSAP, CCSER1, CCT4, CD151, CD47, CD68, CD74, CDC123, CDC25B, CDC42, CDC42EP1, CDC50A, CDH19, CDH23, CDH9, CDK18, CDK2AP2, CDK5RAP2, CDK9, CDKL2, CDR2L, CDS1, CECR2, CEMIP2, CENPB, CEP15, CEP250, CEP57L1, CERCAM, CERS4, CERS5, CERS6, CETN3, CFAP20, CFAP210, CFAP221, CFAP298-TCP10L, CFAP36, CFAP418, CHAF1B, CHAMP1, CHCHD2, CHCHD7, CHI3L1, CHIC1, CHL1, CHML, CHMP1B, CHMP2B, CHMP5, CHN1, CHPF, CHST1, CHST6, CHURC1, CIAO2A, CIC, CISD3, CIZ1, CKAP5, CLCA4, CLDN11, CLHC1, CLIP2, CLMN, CLTC, CLVS2, CMTM4, CNBP, CNIH1, CNIH2, CNPY3, CNRIP1, CNTF, CNTN2, CNTNAP2, COBL, COL16A1, COL24A1, COL27A1, COL4A5, COL5A2, COLEC12, COMMD2, COMMD3, COMT, COPS2, COPS8, COPZ1, COQ10B, COQ3, CORIN, CORO1B, COX18, COX7B, CPEB1, CPNE2, CPS1, CRAMP1, CRB2, CREB5, CREG1, CRNKL1, CROT, CRTAP, CSF1, CSK, CSNK1G2, CSRNP1, CSRP2, CTDNEP1, CTDSP1, CTH, CTNND2, CTSF, CTSL, CTSO, CTXN3, CUBN, CUL9, CWC15, CX3CL1, CYB561D1, CYB5R2, CYB5R5, CYLD, CYP4X1, CYRIA, CYTH3, DAAM2, DAB2, DAB2IP, DACH1, DACT1, DAZAP1, DBNDD1, DBNDD2, DCAF1, DCHS2, DCK, DCTN4, DDAH1, DDAH2, DDR1, DDX39A, DDX50, DECR1, DENND11, DENND2A, DENND2B, DENND4B, DENND6B, DFFB, DGKD, DGKQ, DGKZ, DHRS13, DHRS4L2, DHX34, DIABLO, DIAPH3, DIS3, DLC1, DLD, DLG3, DLG5, DMAC1, DMPK, DNAH1, DNAH17, DNAJA2, DNAJB14, DNAJB4, DNAJB9, DNAJC14, DNAJC18, DNAJC19, DNAJC27, DNMBP, DOCK2, DOCK5, DOHH, DOK1, DOK3, DPF3, DPP9, DPYSL3, DPYSL4, DRG1, DTD1, DTX1, DTX3L, DTYMK, DUSP1, DUSP22, DUSP4, DUSP7, DUSP8, DUSP9, DVL1, DVL3, DYNC2I2, DYNLT3, DZIP3, E2F4, EAPP, EDC3, EEF1AKMT2, EEIG1, EFNB1, EFS, EGLN1, EGLN3, EHMT2, EID1, EID2B, EIF1AX, EIF3M, EIF4A2, EIF4E, EIF5A2, ELAVL4, ELFN2, ELK1, ELOC, ELOVL4, EML2, EML6, EMP3, EMX1, ENDOU, ENOPH1, ENPP1, ENPP2, ENPP5, ENTREP1, ENTREP2, ENTREP3, EPCIP, EPHX2, EPM2AIP1, EPN1, ERAP1, ERAP2, ERBB3, ERBB4, ERBIN, ERCC2, ERGIC1, ERMARD, ESD, ETAA1, ETFRF1, ETNK1, ETNPPL, EVC, EVI2B, EXOC3, EXOC4, EZH1, EZR, F8, FAM111A, FAM124A, FAM131B, FAM161A, FAM162A, FAM171A1, FAM171A2, FAM171B, FAM187A, FAM193A, FAM193B, FAM199X, FAM20C, FAM219A, FAM221A, FAM222A, FAM3A, FAM43B, FAM76B, FAM8A1, FAN1, FANCB, FASN, FBH1, FBLN1, FBLN7, FBRS, FBRSL1, FBXL14, FBXL17, FBXL18, FBXO17, FBXO2, FBXO30, FBXO32, FBXO36, FCGR2A, FCHO1, FEM1A, FERMT2, FGD5, FGF12, FGF14, FGF7, FGFR1, FGFR1OP2, FGFRL1, FH, FHOD3, FJX1, FKBP8, FLNA, FLNC, FLOT1, FLYWCH1, FMO5, FNDC10, FNDC5, FNIP2, FOXK1, FOXO3B, FOXO4, FOXP2, FRAT2, FREM2, FRMPD2, FRMPD3, FSAF1, FSBP, FSTL1, FTCDNL1, FUBP1, FUNDC1, FURIN, FYCO1, FZD1, FZD3, FZD7, FZD8, G3BP2, GAB2, GABARAP, GABARAPL2, GABRA2, GABRA3, GABRG1, GABRG2, GAD1, GAD2, GADD45A, GALNT15, GANC, GAP43, GAREM2, GAS2L1, GAS6, GBA2, GBP2, GBP3, GBP4, GCC1, GCFC2, GCHFR, GCK, GCNT4, GDAP1, GDF11, GEM, GEMIN4, GET4, GFAP, GFRA1, GGCT, GGNBP2, GGTA1, GHITM, GIGYF1, GIMAP6, GINS1, GIT1, GJB6, GLDN, GLIS1, GLO1, GLRA2, GLRA3, GLS2, GLUD1, GM2A, GMNN, GMPPB, GNA12, GNA14, GNAZ, GNG11, GNG5, GNG7, GNL1, GNPDA2, GOLGA4, GOLGA8N, GOLIM4, GOLT1B, GOPC, GPATCH11, GPATCH3, GPC5, GPCPD1, GPM6A, GPR137, GPR153, GPR17, GPR22, GPR26, GPR88, GPRASP1, GPS2, GPSM1, GPSM3, GPX1, GRIK4, GRIK5, GRM2, GRM4, GRM7, GRN, GRPEL2, GSE1, GSTA4, GSTM2, GSTM3, GSTM5, GSTT2B, GSTZ1, GTF2F2, GTF2H5, GTPBP10, GTPBP3, GTPBP6, GYG1, GYPC, H3-7, H4C3, HACD4, HADHB, HAP1, HCCS, HCFC1, HCLS1, HCN1, HCN2, HDAC4, HDAC5, HDAC7, HEATR6, HECA, HECTD3, HEG1, HERC5, HEXIM1, HIF3A, HIGD1A, HIPK2, HIRA, HIRIP3, HIVEP3, HLA-A, HLA-B, HLA-C, HLA-DMA, HLA-DPA1, HLA-DPB1, HLA-DRA, HMGA1, HMGB2, HMGN2, HMGN4, HNRNPA0, HNRNPAB, HNRNPF, HNRNPH2, HNRNPL, HOMER1, HOMER3, HOOK1, HOPX, HPRT1, HRH3, HS1BP3, HS6ST1, HSD17B11, HSD17B12, HSD17B14, HSD17B4, HSD3B7, HSDL2, HSPA2, HSPA4L, HTR1A, HTRA1, HUNK, HYKK, ICAM1, ICOSLG, ID1, ID3, IDH2, IDNK, IFFO2, IFI44L, IFI6, IFIH1, IFIT5, IFITM1, IFRD2, IGF1, IGF2, IGFBP5, IGSF21, IL16, IL17RA, IL6ST, ILF2, IMMT, IMPA1, IMPDH1, INA, ING3, INHBB, INPP5D, INPP5F, INSYN1, IPCEF1, IPO13, IPO4, IQCB1, IQCH, IQGAP1, IQSEC1, IQSEC3, IRAK1, IRAK2, IRF1, IRS1, ISCA1, ISCA2, ISCU, ISY1, ITGAE, ITGB2, ITGB4, ITPKB, ITPRID2, ITPRIPL2, IVNS1ABP, JADE2, JMJD8, JPH3, KANK2, KANTR, KBTBD12, KCNC2, KCNE4, KCNH2, KCNIP1, KCNIP4, KCNJ12, KCNJ3, KCNK12, KCNN1, KCNN3, KCNQ2, KCNS3, KCNV1, KCTD4, KDM2B, KDM6B, KGD4, KHDRBS1, KIAA0930, KIAA1143, KIAA1755, KIF13B, KIF1A, KIF1B, KIF1C, KIF21B, KIF5A, KIF5B, KIF5C, KIF7, KIF9, KIFAP3, KIFBP, KIFC2, KIFC3, KITLG, KLC4, KLF13, KLF8, KLHL15, KLHL26, KLK6, KMT2B, KMT2D, KNDC1, KRABD3, KRAS, KRCC1, KY, KYAT3, KYNU, LAIR1, LAMA1, LAMA4, LAMP1, LAMTOR3, LAMTOR5, LANCL1, LANCL2, LASP1, LAT2, LDAF1, LDHB, LDLRAP1, LEMD2, LEMD3, LEO1, LEPROT, LETM1, LFNG, LGALS3, LGALS3BP, LGALS9, LGI1, LIAS, LIMD1, LIN7A, LIN7C, LMO2, LMTK3, LONP1, LPAR1, LPIN1, LPIN2, LPL, LRATD2, LRIG1, LRP11, LRP2, LRP3, LRRC10B, LRRC2, LRRC34, LRRC40, LRRC43, LRRC4B, LRRC55, LRRC7, LRRC9, LRRFIP1, LRRTM3, LSM10, LSM3, LSM5, LSS, LUC7L3, LYPD5, LYPLA2, LZTFL1, LZTS2, MACO1, MAD2L1, MAF1, MAFF, MAFK, MAG, MAGED4, MANSC1, MAP1LC3B, MAP2K3, MAP2K7, MAP3K10, MAP3K14, MAP3K2, MAP4K4, MAP7, MAP7D1, MAPK1IP1L, MAPK8IP1, MAPKAPK2, MAPKBP1, MAS1, MAST2, MAT2B, MAZ, MBD3, MBD6, MBP, MCAT, MCF2L, MCHR2, MCM7, MCTS1, MDGA1, MDH1, MDH1B, ME1, MED12, MED16, MED21, MED7, MEGF11, MEIS2, MEPCE, MEST, MET, METRN, METTL18, MEX3A, MGAT3, MGAT4C, MGST1, MICALL1, MICALL2, MID1, MID1IP1, MIEF1, MIGA2, MIMS2, MINDY1, MKKS, MKNK1, MLLT1, MLLT11, MLST8, MMAA, MMACHC, MMADHC, MMGT1, MMP17, MMP28, MN1, MNT, MOB3A, MOB4, MOBP, MON1A, MON1B, MOSPD1, MPC2, MPND, MPRIP, MRO, MRPL13, MRPL16, MRPL30, MRPL40, MRPL42, MRPL49, MRPL50, MRPS15, MRPS28, MRPS31, MRPS9, MS4A4E, MSR1, MSTO1, MT-ND6, MTARC1, MTCL2, MTF1, MTHFS, MTIF3, MTMR6, MTPN, MTR, MTSS1, MTSS2, MTX3, MUC20, MUS81, MXD4, MYCBP2, MYH14, MYH9, MYL12B, MYO10, MYO18A, MYO1B, MYO9B, MYOM1, MYOT, MYRF, MYRIP, MYSM1, MZF1, N4BP2L1, NAA20, NACAD, NACC1, NACC2, NADK, NAE1, NALF2, NAP1L2, NAP1L3, NAP1L5, NAPB, NAPG, NAV2, NBPF8, NCALD, NCAN, NCAPD2, NCKAP5L, NCOR2, NDFIP1, NDFIP2, NDRG2, NDST3, NDUFA12, NDUFA5, NDUFA7, NDUFA9, NDUFAB1, NDUFAF4, NDUFAF7, NDUFAF8, NDUFB3, NDUFB5, NDUFC1, NDUFS3, NDUFS4, NECAB1, NEDD4L, NES, NEUROD6, NFATC2, NFATC4, NFIC, NFIX, NFKBIA, NFKBIB, NFKBIL1, NHERF2, NHLRC3, NHSL3, NIBAN2, NIFK, NINJ1, NKD1, NKX3-1, NKX6-2, NLGN2, NLRC5, NME4, NME5, NOL10, NOL4L, NOP9, NOS1, NOTCH1, NOVA1, NOX4, NPAT, NPC1, NPFFR1, NPIPB4, NPNT, NPTX2, NQO2, NR1H2, NR2F1, NR2F6, NRG2, NRIP1, NRIP2, NRN1, NRP1, NRP2, NRSN1, NRXN2, NRXN3, NSF, NSRP1, NT5DC2, NTM, NTN1, NTNG2, NUDT11, NUDT12, NUDT17, NUDT21, NUDT5, NUFIP2, NXPE3, OAS3, ODF2L, OGA, OGFOD1, OGFR, OGT, OLA1, OLFM2, OLFM3, OLR1, ORAI2, OSBPL5, OSBPL8, OSGIN2, OTOGL, OXTR, P2RY1, P2RY12, P2RY2, P3H4, PABIR2, PACS2, PACSIN3, PADI2, PAGR1, PAIP2, PAK1, PALM, PAMR1, PANX2, PARK7, PARP10, PCCB, PCDH19, PCDH20, PCDHA4, PCDHGA12, PCDHGC3, PCED1A, PCLO, PCNX3, PCP4, PCSK1, PCSK5, PCSK6, PCSK7, PDCD11, PDCD6, PDE10A, PDE1A, PDE4B, PDE4DIP, PDE6D, PDGFA, PDIA4, PDK4, PDP1, PDZD11, PDZD7, PEBP1, PEDS1, PEG3, PELP1, PEX19, PEX5L, PFKFB3, PFKM, PFN2, PGAM1, PGAM2, PGM2, PGPEP1, PHAX, PHC1, PHF1, PHF11, PHF2, PHF21B, PHKA1, PHLDB1, PHRF1, PHYHIPL, PIGQ, PIK3C2A, PIK3R2, PIK3R5, PIR, PIRT, PITPNM1, PITPNM2, PJA1, PJA2, PKIA, PKNOX1, PKP1, PKP4, PLA2G6, PLAT, PLCB1, PLCB3, PLCD3, PLCE1, PLCL2, PLCXD3, PLD1, PLEC, PLEKHA2, PLEKHA4, PLEKHA6, PLEKHA7, PLEKHG3, PLEKHH3, PLEKHM1, PLEKHM2, PLEKHO1, PLIN4, PLPPR2, PLPPR4, PLPPR5, PLS3, PLXDC2, PMEPA1, PML, PMP22, PNMA1, PNMA8C, PNPLA8, PNPO, PNRC1, POFUT1, POFUT3, POGK, POLG, POLM, POLQ, POLR2G, POLR2K, POLR3B, POLR3D, POLR3E, POM121, POMGNT2, POMP, PON2, POP4, POT1, POU2F1, POU2F2, POU6F1, PPA1, PPEF1, PPIL4, PPIP5K1, PPM1L, PPM1M, PPP1R12A, PPP1R16A, PPP1R16B, PPP1R18, PPP1R1A, PPP1R1B, PPP1R26, PPP2R2C, PPP2R5E, PPP3R1, PPP6R1, PPP6R2, PPTC7, PRC1, PRDM11, PRDM16, PRDX1, PRDX6, PREPL, PREX1, PRKAA2, PRKAR2B, PRKG1, PRMT2, PRMT8, PROB1, PRPF40B, PRR12, PRRC2A, PRSS35, PRX, PSD2, PSMA1, PSMA2, PSMA3, PSMA4, PSMA5, PSMA6, PSMB2, PSMB7, PSMD10, PSMD12, PSMD6, PTAFR, PTCHD1, PTGIS, PTGS1, PTMS, PTP4A3, PTPMT1, PTPN21, PTPRO, PTPRU, PTTG1IP, PVR, PWWP2B, PYROXD1, QDPR, QRICH1, QRICH2, QSOX2, RAB11FIP2, RAB11FIP3, RAB11FIP4, RAB13, RAB1A, RAB27B, RAB29, RAB3C, RAB3IL1, RAB5C, RABL6, RADIL, RAI1, RALGDS, RAMAC, RAMP1, RAN, RAP1GAP2, RAPGEF1, RASA4, RASA4B, RASD2, RASGEF1A, RASL10B, RASSF3, RAVER1, RBIS, RBKS, RBM15B, RBM3, RBM38, RBMX, RCC1, RCC2, REEP5, RELA, RENBP, REPIN1, RERG, REXO1, REXO4, RFPL2, RFX3, RGCC, RGMA, RGN, RGS12, RGS2, RGS20, RGS22, RGS4, RGS7, RHBDF2, RHOB, RHOQ, RHPN1, RIDA, RILPL1, RIMOC1, RIN3, RIPOR1, RLIG1, RLIM, RMI2, RNASEH2A, RNASEH2C, RND3, RNF130, RNF166, RNF182, RNF208, RNF44, RNFT2, RNMT, ROM1, RORB, ROS1, RPA2, RPA3, RPAP1, RPF2, RPH3A, RPL17-C18orf32, RPLP1, RPLP2, RPS16, RPS27L, RPS6KA1, RPTOR, RREB1, RRP1B, RRS1, RSAD1, RSL24D1, RTEL1, RTKN, RTL5, RTL6, RTL8C, RTN3, RTN4, RUBCN, RWDD1, RWDD2A, RXRA, S100A11, S100A13, S100B, S1PR3, SAMD1, SAMD4A, SAMM50, SART1, SBF1, SBK1, SCAI, SCARA3, SCG3, SCHIP1, SCIN, SCML1, SCOC, SCRG1, SCRIB, SCRT1, SCYL1, SDCBP, SDF4, SDHD, SDK2, SDS, SEC14L2, SEC31B, SEC61A2, SELENOF, SELENON, SELENOO, SELENOT, SELPLG, SEMA4C, SEMA6B, SEPHS1, SEPTIN2, SEPTIN8, SEPTIN9, SERINC1, SERP1, SERPINB9, SERPINE2, SERTM1, SETD1A, SETD1B, SF3B6, SFI1, SGF29, SGK1, SGTB, SH2B1, SH3BGRL, SH3BP2, SH3D19, SH3GL1, SH3PXD2A, SH3PXD2B, SH3RF3, SH3TC2, SHANK1, SHANK3, SHARPIN, SHB, SHC2, SHISA6, SHROOM4, SIDT1, SIKE1, SIRT2, SIRT7, SKI, SKP1, SLAIN1, SLBP, SLC12A7, SLC17A6, SLC1A2, SLC22A10, SLC25A12, SLC25A26, SLC25A29, SLC25A33, SLC25A34, SLC25A39, SLC25A40, SLC25A5, SLC2A8, SLC35G2, SLC35H1, SLC38A2, SLC40A1, SLC44A1, SLC46A3, SLC4A3, SLC4A4, SLC5A3, SLC67A2, SLC6A8, SLC6A9, SLC7A2, SLC9A8, SLCO1C1, SLCO3A1, SLITRK3, SLITRK5, SLU7, SMC1A, SMG5, SMIM29, SMIM30, SMIM7, SMNDC1, SMPD3, SMS, SMTN, SNAP25, SNRPB2, SNRPG, SNX21, SNX3, SNX33, SOCS7, SORBS3, SORCS1, SOX10, SOX12, SOX4, SOX8, SPACA6, SPARC, SPATA13, SPCS1, SPCS3, SPEG, SPHK2, SPIRE2, SPMIP6, SPP1, SPPL2B, SPRED3, SPTSSB, SRC, SRCAP, SRF, SRI, SRP9, SRSF2, SRSF5, SRSF7, SSB, SSBP1, SSBP4, SSH1, ST18, ST3GAL2, ST8SIA3, STARD10, STAT4, STAT5A, STEAP2, STK17B, STOX1, STRBP, STX12, STX17, STX4, STXBP6, SUB1, SUCLA2, SUFU, SULT1A1, SULT1C4, SUMO2, SURF6, SV2B, SVBP, SVIP, SYAP1, SYBU, SYDE1, SYNDIG1L, SYNGR2, SYNJ2, SYNM, SYNPO, SYT12, SYT3, TAB2, TACC3, TADA1, TAF1C, TAF3, TAF4, TAF7, TAF8, TAF9B, TAFA2, TAFA5, TAGLN2, TAMALIN, TANC1, TANGO2, TANK, TAP2, TAPBP, TBKBP1, TCERG1, TCOF1, TEAD1, TEAD2, TELO2, TENM3, TEP1, TERF2IP, TESK1, TET3, TEX2, TF, TFAP4, TFEB, TGFB1, TGFB3, TGFBR2, THBS2, THEM6, THNSL2, THYN1, TIFA, TIGD5, TIMELESS, TIMM8B, TINCR, TIPRL, TJP2, TLCD3B, TLE2, TLN1, TM2D2, TMA16, TMCC2, TMED2, TMEM126B, TMEM131, TMEM132A, TMEM14B, TMEM163, TMEM184B, TMEM185B, TMEM250, TMEM254, TMEM259, TMEM35A, TMEM63A, TMEM69, TMEM74, TMPRSS5, TMUB1, TNC, TNFAIP1, TNFAIP3, TNFRSF10B, TNFRSF1A, TNS1, TNS2, TNXB, TOMM20, TOMM70, TOX, TP53BP2, TP53I11, TPD52, TPI1, TPP2, TPPP, TRAF7, TRAK2, TRAM2, TRAPPC9, TRIM23, TRIM26, TRIM41, TRIM47, TRIM56, TRIM67, TRIM8, TRIO, TRIP10, TRMT10C, TRMT61A, TRPM4, TRPV1, TRPV3, TRRAP, TSC22D1, TSC22D3, TSGA10, TSLIG3B, TSNAX, TSPAN11, TSPAN31, TSPAN7, TSPYL4, TSPYL5, TSR3, TTBK1, TTC21B, TTC6, TTLL12, TTYH3, TUBA1C, TWNK, TXNDC9, TXNIP, TXNL1, TYK2, U2AF2, UACA, UAP1L1, UBC, UBE2B, UBE2D1, UBE2N, UBE2S, UBIAD1, UBQLN4, UBTD1, UBXN10, UBXN11, UFL1, UGT8, UHRF1, ULK1, UMAD1, UNC5A, UNC5B, UNKL, UPF1, UQCRC2, UQCRFS1, UQCRH, URB2, USB1, USP2, USP20, USP21, USP31, USP36, UVSSA, VAMP1, VAMP4, VAPA, VASH1, VASP, VAT1, VBP1, VCAN, VCPIP1, VDAC2, VDAC3, VMA21, VRK2, VTA1, VWC2, WASF1, WASL, WDFY1, WDR12, WDR24, WDR4, WDR47, WDR49, WDR55, WDR75, WDR81, WDTC1, WEE1, WHRN, WIF1, WIZ, WNT7A, WSB1, WSCD1, WWC1, WWTR1, XKR8, XPC, YAE1, YBX1, YEATS4, YIPF5, YPEL1, YPEL5, YWHAB, YWHAZ, ZBED4, ZBTB1, ZBTB12, ZBTB17, ZBTB37, ZBTB45, ZBTB47, ZBTB5, ZBTB6, ZC2HC1A, ZC3H7B, ZCCHC14, ZCCHC24, ZDHHC23, ZDHHC9, ZFAND5, ZFHX3, ZFP36L1, ZFR2, ZFYVE26, ZFYVE28, ZMIZ1, ZMIZ2, ZMYM6, ZNF107, ZNF117, ZNF135, ZNF136, ZNF14, ZNF169, ZNF189, ZNF205, ZNF207, ZNF213, ZNF219, ZNF25, ZNF250, ZNF267, ZNF30, ZNF316, ZNF317, ZNF319, ZNF345, ZNF358, ZNF365, ZNF385A, ZNF385B, ZNF395, ZNF398, ZNF423, ZNF431, ZNF433, ZNF44, ZNF441, ZNF442, ZNF45, ZNF484, ZNF524, ZNF540, ZNF57, ZNF577, ZNF592, ZNF610, ZNF618, ZNF646, ZNF676, ZNF680, ZNF681, ZNF684, ZNF696, ZNF703, ZNF728, ZNF740, ZNF763, ZNF768, ZNF771, ZNF782, ZNF81, ZNF831, ZNF844, ZNF853, ZNF92, ZNHIT3, ZNRD2, ZSWIM9, ZYX

Column: pgen.1011359.s028.xlsx-Sheet1-Symbol
Genes (447): ABCD4, ABHD17A, ACTA2, ADA2, ADARB1, ADCY3, ADISSP, AGAP5, AJM1, AKAP8L, ALG14, ALKBH3, AMACR, ANAPC1, ANKEF1, ANKHD1-EIF4EBP3, ANKRD13D, ANKRD18A, ANXA11, AP4B1, AP4M1, ARHGAP19, ARHGAP24, ARHGAP39, ARID3A, ARRDC3, ASAH2, ATOSB, ATP6V0C, ATP8B1, B3GNT9, B4GALT4, BCAT2, BCL2L11, BCL9L, BEGAIN, BEND5, BNC2, BOK, BOP1, BTN2A2, C1QL2, C8orf34, CAPG, CAPN15, CARD6, CARMIL2, CARNS1, CASR, CATSPERT, CBARP, CBFA2T3, CCBE1, CCDC124, CCDC142, CCDC170, CCDC22, CCDC40, CCDC68, CCDC9, CCNL2, CD4, CD68, CDC42EP1, CDCA5, CDH19, CEMIP2, CEP152, CEP57L1, CERKL, CFAP251, CFAP298-TCP10L, CHD7, CHEK1, CHMP6, CHPF, CHRD, CHRNA7, CIITA, CLBA1, CLHC1, CNTF, COL23A1, COL25A1, COQ2, CORIN, CORO1B, CP, CPS1, CRACD, CREB3L1, CRHR1, CRISPLD1, CSF1, CTXN1, CUBN, CYB5R4, CYP7B1, DCLRE1C, DDT, DDX51, DDX54, DDX60L, DENND2C, DERPC, DFFB, DGKQ, DHX37, DIAPH3, DLEC1, DLGAP3, DNAH1, DNAH11, DNAH17, DNAH9, DNAJC28, DOT1L, DPYSL4, DVL1, DVL3, E2F5, EFCAB13, EFL1, ELK3, EML2, EMX1, ENDOU, ENKD1, ENOSF1, ENTREP2, ERAP1, ERAP2, FAM153A, FAM171A2, FAM187A, FAM193B, FAM234A, FAM43B, FAM76B, FANCI, FBLN1, FBRSL1, FGD5, FKTN, FLNA, FLNC, FLT3, FLYWCH1, FMO5, FNDC10, FPGT-TNNI3K, FREM1, FRMPD3, FRS3, FXYD7, GABRB2, GAS2L1, GBP4, GCK, GCNT1, GDPD2, GGCT, GIMAP2, GLI2, GLIS1, GMDS, GMNN, GNG11, GNL1, GOLGA8N, GPR179, GPR88, GRIK5, GRM2, GRM4, GRM7, GRWD1, GTPBP6, H2AC8, HACD4, HDAC4, HFE, HRH3, HSD17B11, HTR1A, HUNK, IGF1, IGHMBP2, IGSF21, IMMP2L, ING3, INSYN1, IRF9, ITGA1, KANSL2, KCNH3, KCNK10, KCNQ2, KCNT1, KCTD8, KIF17, KIF1A, KIF9, KLRD1, KMT2B, KRABD3, KYNU, LAMA1, LEMD2, LENG8, LIAS, LIMK1, LPCAT2, LPCAT3, LRMDA, LYN, LYPD5, M1AP, MAD2L1, MAGED4, MANSC1, MAP2K3, MAP2K7, MAP3K10, MAP7D3, MARCHF3, MATR3, MAU2, MCAT, MCHR1, MED16, METRNL, METTL4, MIF, MIGA2, MLST8, MMACHC, MMP17, MON1A, MRPL41, MS4A4E, MT-ND6, MTCL3, MTG2, MTHFS, MYO15A, MYO5B, MYRIP, NAA80, NABP1, NAPRT, NCKAP1L, NDUFA9, NEB, NEMP1, NHSL3, NIFK, NIPAL2, NKX3-1, NPIPA5, NR2F6, NR4A2, NRP1, NUDT17, NUMBL, NUTM2D, OAS1, ODAD2, OTULINL, OXSM, P2RX4, PAK6, PALM, PANX2, PAPPA2, PCDHA4, PCDHGC4, PCED1A, PCNX3, PDZD7, PELP1, PFAS, PHC1, PHF11, PHF21B, PHF7, PINLYP, PKD1, PLA2G6, PLAA, PLAG1, PLAT, PLEKHG3, PLIN1, PLIN5, PLXNA3, PLXNC1, POLQ, POLR1H, POLR3E, POMGNT2, PORCN, POU3F1, POU6F1, PPP1R16A, PRAG1, PRC1, PRR11, PRSS35, PTBP1, PTGFRN, QSOX2, RAB11FIP3, RAB11FIP4, RAC3, RAD54B, RANBP17, RASA4, RAVER1, RCAN3, RERG, REXO1, RFNG, RFPL2, RGN, RGS22, RNASEH2A, RND3, RNF166, RP9, RPL17-C18orf32, RPS6KB2, RTEL1, RTKN2, RTN4RL2, RUBCN, S1PR5, SAAL1, SAMD10, SAMD9L, SCRIB, SCRT1, SCUBE2, SELENOO, SERPINB6, SGF29, SH2B1, SLC25A34, SLC32A1, SLC40A1, SLC43A3, SLC4A2, SLFN5, SMPD3, SNRPA1, SPEG, SPICE1, SPMIP4, SPPL2B, SRSF6, ST3GAL2, STARD5, STBD1, STK10, STK32B, STX17, SUGCT, SURF2, SYCP2, SYT12, SYT3, SYT6, TAF1C, TAFA1, TAP2, TAPBPL, TDRP, TECPR1, TENM2, TENM3, TENM4, TEP1, TFEC, TGFBR2, TLE2, TM7SF2, TMA16, TMEM191C, TMEM63A, TMEM98, TPP1, TPRN, TRAF2, TRAF7, TRAPPC5, TRIM65, TRMT10A, TRPM4, TRPV1, TSLIG3B, TSR3, TTC23, TTC6, TVP23C-CDRT4, TXNDC9, UBALD1, UNC5A, UPP1, UQCC4, URGCP, USP21, USP49, VWA3A, VWA5B2, VWF, WDR53, WDR81, WEE1, WHRN, WIF1, WNT7A, WRAP53, YPEL1, ZBBX, ZBTB45, ZFR2, ZNF107, ZNF136, ZNF219, ZNF276, ZNF345, ZNF358, ZNF398, ZNF433, ZNF449, ZNF501, ZNF521, ZNF572, ZNF615, ZNF676, ZNF684, ZNF707, ZNF782, ZNF844, ZNF865, ZNRD2, ZSCAN18
